Paper: PMC7028731
Gene lists read by software from the paper's tables and supplementary files (Rummagene). Names were converted to human gene symbols, whatever the organism studied; row order is not kept.

Column: 41598_2020_59690_MOESM1_ESM.docx-1-Table_S2_Statistical_information_of_14_common_genes_in_microarray_datasets_GSE28000_GSE21815_GSE44076_GSE68468_1
Caption: each CpG has been sequenced per sample was between 19.26X and 24.43X (Supplementary Table **S1**)  Supplementary information
Genes (13): ANPEP ASCL2 CLDN1 CXCL12 FCGBP GUCA2A INHBA KLK10 MMP1 NPY1R PLAC8 SLC30A10 TACSTD2
